Source: Rummagene, which extracts columns of genes from supplementary tables. Genes are given as human symbols even where the study used another organism, and not in the table's order.

Genes (31): ETV3, CPD, NXT2, KNTC1, ANKS1A, IRS2, TIAM1, FGD6, ZIK1, BEND3, BRIP1, SMAD6, FTO, ARHGEF7, BUB1B, IQGAP3, SLC7A11, DNAH14, PPFIBP1, CDH8, DLG5, MSANTD3, NPC1, AUTS2, KIF14, TRPS1, HRK, CROT, ELL2, SERPING1, PRKCI
Column: 42003_2023_4732_MOESM7_ESM.xlsx-Supplementary_Data_4-Supplementary_Data_4_Gene_effect_scores_in_TP53-altered_and_TP53-wild-type_AML_cell_lines_from_the_DepMap_datasets
Caption: inhibiting myeloid activation and immune responses (Fig. 6a). DESeq2 identified 95 (31 upregulated and 6**4**)  Supplementary Data 4

Genes (80): GJB3, DNMT3A, RELN, KDR, PHF6, P2RY2, BCR, ATM, CTCF, KMT2C, DDX41, EGFR, CREBBP, SMC3, SF1, EZH2, NTRK3, HNRNPK, SF3A1, IDH1, ETV6, SF3B1, DNM2, RAD21, JAK2, MSH2, BCOR, CDKN2A, ANKRD26, PRPF8, SETBP1, BCORL1, BRCA2, MYC, IKZF1, WT1, PCDHB1, KDM6A, MPL, CSF3R, CBL, NPM1, DAXX, BRCA1, CSF1R, TET2, BRAF, WRN, NRAS, SMC1A, KIT, JAK3, KAT6A, TP53, GATA2, RUNX1, PDGFRA, STAT3, BCL6, GATA1, PMS2, XPO1, CBLB, CEBPA, PTPN11, TERT, MLH1, ASXL2, RB1, NF1, IDH2, CUX1, NOTCH1, SRP72, U2AF1, KRAS, STAG2, FLT3, ASXL1, SUZ12
Column: 42003_2023_4732_MOESM5_ESM.xlsx-Supplementary_Data_2-Unnamed_12
Caption: The 141 genes covered in amplicon sequencing are listed in Supplementary Table **2**  Supplementary Data 2

Genes (10): BBC3, BCL2L11, CASP9, BCL2, BAX, CASP7, CASP3, PMAIP1, BAD, APAF1
Column: 42003_2023_4732_MOESM9_ESM.xlsx-Fig_6f-Gene
Caption: for targeted myeloid sequencing and RNA-seq can be found in NCBI Sequence Read Archive (PRJNA9240**6**)  Supplementary Data 6

Paper: PMC10066286
